Paper: PMC9950534 (part 2 of 2)
Source: Rummagene, which extracts columns of genes from supplementary tables. Genes are given as human symbols even where the study used another organism, and not in the table's order.

Column: NIHMS1870503-supplement-2.xlsx-DEGs_cell_type_batch_1-Unnamed_0
Caption: known gene signatures of specific populations (Figures 1C, 1D, and S1F; cluster annotation in **Table S1**)
Genes (2167): MT-ATP8, SLC25A26, GNLY, PARK7, ACP1, IER5, SPSB1, NUCB2, TBC1D22A, POMP, MRPS2, RUNX3, CLIC4, SURF4, SLC35B1, ZFAND5, KIT, SS18, HSPA8, CLEC2B, MCCC2, RASGEF1B, RASSF3, HNRNPU, TCEAL8, CDK12, SMIM3, HNRNPLL, IRF8, B3GALT2, DENND3, CAMTA1, SESN2, RAB38, MMP9, DDIT3, TUBB2A, SEC61G, ZBTB16, JUND, ABCG2, ZBTB12, N4BP2L2, ARL4C, GRAMD1A, MRPL10, UQCRC1, MAD2L2, ATP5F1E, TMX2, JAML, TES, SLC20A1, CCNH, SMIM12, CDK9, MYL6, KPNA4, LAPTM4B, SMAP1, CMTM3, PLAAT3, ZNF10, PDHB, LST1, NTMT1, CIAO2B, JPT1, SPTSSA, ATF4, COX7C, SMAD5, RAB27A, TUBA1A, RGPD2, PHLDA2, DTWD1, ISG15, TAF13, CERK, SLFN12L, ARF4, PATL2, WDR45B, SH3TC1, GPBP1, ZNF207, IFNGR2, SNU13, DDX24, SLAMF6, RPL5, PMF1, MLF2, PSMC3, SVIL, PDCD4, SLC30A1, NAA38, PCDH9, NFATC2, NR2C2, RPS11, RBPMS2, CDC42SE2, APOL6, SCN1B, PIGBOS1, AP3D1, PRKD2, SET, LRRC8C, TESC, COX6A1, PNMA1, SNAPIN, WDR70, TRIB2, TM9SF2, NBPF26, PGAP1, LTAP1, CYSTM1, POLR2F, FHL1, ARMC10, CLASP1, PRMT7, BTN3A2, ZBTB1, DSEL, SMIM26, LONP2, EIF4G2, SPTY2D1, SUCLG2, CEP63, CALR, S1PR5, SARAF, NDUFB9, DDIT4, STOML2, TRA2B, USO1, BCO2, SOX4, HTRA2, ISOC1, S1PR4, TP53BP2, GNG2, FYCO1, ARL4D, BCAS2, HES6, REPIN1, MCOLN2, ZC3H12D, YBX1, PSMD8, PNN, TYROBP, PLEKHN1, ZNF394, GBP5, H1-4, CCDC107, DEDD2, CSPP1, SNRPC, EFHD2, TSPYL4, EMP1, MYB, PARVG, TMEM156, HSPBP1, FOSL2, FRYL, UNKL, SMC4, JUN, MBP, GZMH, DUSP1, DUSP4, AHNAK, HSPH1, AP2S1, TC2N, P2RX5, H3-3B, FAM177A1, SPOCK2, PRKX, PAK2, MTSS1, CAPN2, NR1D2, RELT, TNFSF11, CAPN12, TOMM22, TXNDC9, SEL1L3, LRATD2, NUCLEOLIN, SMIM15, SNRNP25, WDR1, KRAS, STK17A, CAPG, PDAP1, GYPC, NMD3, ORMDL2, SYNE1, SESN1, R3HDM4, SLC35E1, RIPOR2, LBR, LY9, TMEM59, GK5, COX16, KIFC3, CHMP4B, MNAT1, ITPRIP, C1QBP, DUSP5, SFMBT2, HSP90AB1, SELENOW, SKI, DCXR, LRRC47, WDR83OS, MRPS30, MT-CO3, FZR1, MLEC, RASGRP3, RAB29, TMED9, GALNT7, NFKBIE, AKIRIN1, GADD45A, PPP1R2, MARCHF9, SOD2, OXNAD1, OAZ1, BCL7C, CALM1, RHOA, PLIN2, CSDE1, RAP2A, AIM2, SRM, LCMT1, TBC1D2B, CPEB2, GRAMD2B, CORO1A, TBC1D31, DENND2D, CRIP1, ABHD2, CBX5, PDLIM2, PSD4, ZBED4, BLCAP, LSMEM1, TTC39C, SRPRB, SMARCA5, LAPTM5, MAP2K7, PTPN13, POR, TNFAIP8, SLC2A4RG, KDM6B, CSTF3, CDKN2AIP, ZAP70, PSMC2, CYB5A, ITSN2, PKN1, CEBPZOS, SYNE2, KLF2, SUGP1, BLVRA, IER5L, PYURF, N4BP2, PET100, GLCCI1, ISCA2, CITED4, IFT57, MGAT1, NBL1, RNF7, ACTB, LAT, C12orf43, ECHS1, NCOA6, PRELID1, UQCRH, ATP5ME, IK, MED21, ZNF318, ITGA5, FASLG, HSH2D, RPS20, ATP5PO, RASGRP1, SNRPA1, SLC4A4, TIMM8B, NCAPG2, TMBIM1, STMN1, RAB5IF, VBP1, SCLT1, EMD, RSL24D1, ATP6V0E1, ZNF296, RXYLT1, DZIP3, CEP68, RBM3, C9orf78, FEM1A, NBPF14, PDXK, MAPK1, TSPAN2, FNTA, PSMB8, C12orf75, COX4I1, RPL37A, CST3, GRSF1, LSP1, TNFRSF12A, BTN2A2, THEMIS2, FKBP3, SERPINB9, STAT5B, SMIM19, PSMC5, INTS6, MAST4, NFE2L2, SSBP1, SLC71A2, CCPG1, TNFSF10, CSK, CSTF2, G6PD, RARG, ZBED11, ADAR, SERTAD1, SPART, ZNF490, SDF2L1, PSMB2, PHF20L1, KDM5B, GPCPD1, ZNF704, TFRC, DDOST, CCND2, AKAP5, LEO1, AKT1S1, MT-ATP6, ARHGEF40, MCFD2, DOCK11, LPXN, GTPBP1, MCUB, MRPL28, TSC22D1, GAPDH, RAB1A, YPEL3, PILRB, DDX21, SQOR, CLDND1, CDC14A, GGNBP2, CSKMT, TTC39B, TRAPPC6A, TMED10, CYFIP1, PRMT9, KIAA0513, NKG7, ARL5B, CHMP1B, CA2, COA4, ANXA1, CSTB, KCTD10, HSD17B11, ID3, MIDN, MBOAT2, MYDGF, XCL1, GBP1, ZNF669, LARP1, HBS1L, PSMB1, ODC1, RAB33B, POLR2H, HSPA6, SKAP2, CKB, SVIP, CXCR6, ZNF654, CBX6, ABHD14B, RAB5C, DRG2, RHOH, ATP13A3, RSBN1L, GNPTAB, TNFRSF1B, AATF, LYPLA2, NDUFA3, CCL4, TNFRSF9, GTF2A2, THAP3, MICAL2, OGDH, SAP18, ASPH, CD3E, FOSB, NET1, RBBP6, WSB1, SNCA, PMEPA1, OASL, DNAJA1, CHST12, SORL1, NAE1, APOBEC3G, COXFA4L3, CDC42EP3, FKBP11, RMP64, CREM, AFG3L2, PGRMC2, CCNJL, SEC14L1, RNF145, RABAC1, S100A10, TANC2, YTHDC1, PHIP, CFAP20, RBM38, MBIP, DNAJB9, SLC27A2, ERH, SH3BGRL, BSG, STAT3, CMTM7, CCNY, PACSIN1, RRP15, KIF9, IRS2, SMIM31, JUNB, SLC9A7, NECTIN2, FBL, ACTN4, SIGIRR, THYN1, B2M, ZFYVE9, ARAP2, PSMC4, NRARP, CXCR3, PARP8, FBXL3, LRCH3, RRP7A, HEXIM1, RORA, NMI, PRF1, PDRG1, TIFA, SRP19, LITAF, SNIP1, MRPL46, CFAP210, CCDC88C, PDCL3, BROX, NAA50, NAA20, DOCK5, RPL10, NFIX, SLFN5, GCLM, GNAS, NDUFC2, LMBR1L, EOLA1, GNA15, TNFSF14, TTC7A, MCAM, DBI, SIVA1, HIF1A, CKAP2, NDUFB8, ZNF611, KDSR, FLNA, CTNNB1, ZBTB10, PBX4, SCART1, ST8SIA4, PELI1, ATF3, AUP1, GNA12, LGALS12, CSNK1G2, RPS6KC1, PEA15, ZRSR2, ECI1, PLCG2, GLRX5, ZNF703, AGO3, MSL3, SNRPD1, ARL6IP4, MGLL, MLLT3, GALNT11, EML2, PPP1R15B, GPX4, MRPS18C, B4GALT1, EXOC7, BCL2A1, CHD2, NDUFB1, LAMTOR1, SBDS, ARHGEF1, CREBZF, PLK2, RCSD1, IFNAR2, RNF10, PTP4A1, STK38, EIF3A, SULF2, CYTH1, IFFO2, ERRFI1, ATP5MF, CDK5RAP1, FCMR, IL4I1, PPP1R15A, RYBP, HMGN2, RAB32, ASMTL, ATM, BIN1, CD226, CD160, PTPN18, RNF24, ADK, TGFB1, SLTM, A1BG, POLR3K, RAPGEF1, ARHGAP9, TMEM107, ARG2, RANBP1, TIAM1, SYT11, CBX4, APRT, ZSWIM6, ZBTB38, SLC16A3, ABRACL, ADPRS, PARP15, ITGB1, GZMB, GNPDA1, PTPN6, RWDD1, STMP1, PAPSS1, RHOBTB3, PSTPIP1, CD58, NR1D1, HIPK2, ID1, PDE4A, PLAGL1, SAMD1, MOK, KANSL1, HCST, UBE2D1, MALSU1, GLUD1, UPP1, UFD1, TRMO, TMEM160, KEAP1, TMEM167A, MAP7, NFX1, MADD, GNGT2, SPOUT1, SNX2, DAZAP1, PHTF1, SIRT1, PRDM11, GSTO1, COX5B, RHBDF2, ELL2, PIK3R3, CORO1C, TAGAP, CYBA, RNF44, GADD45B, NBPF10, IFNAR1, LRPPRC, MRPL21, RPL18, LYSMD2, REEP3, ITPRID2, RPL12, ZNF644, PPP1R16B, IL6ST, SLC2A3, CTU2, PTK2B, SFT2D1, GRWD1, SUPT4H1, PDE4B, DGKE, TTC19, H2AC25, NDUFS7, CLK4, LCK, CD2AP, TFDP2, KPNB1, WNK1, EIF3E, STING1, C1D, PSMD2, MAEA, ZBED1, GZMM, AQP3, COA8, RBM15B, C6orf62, ZDHHC7, P4HA1, SDR42E2, CEBPB, PRPH2, WDR47, BCL6, TMEM63A, YDJC, NMT2, DNAJA4, NAA16, RNF19A, UBALD2, PABPC1, NKAPD1, SOCS1, KIR2DL3, CD6, HYI, TRMT10C, MAPRE2, SLAMF7, VAMP8, PTGDR, EVA1C, ADAM28, EGR1, TRABD, BMF, MAP2K1, TIPARP, RTN4, EIF2S3, CDC73, TMEM9B, RAD23A, EZH2, MCL1, HEBP2, ING1, DDT, CD52, AP3S1, FXYD1, MAP3K8, SKIC3, NSFL1C, APH1A, PMAIP1, LAIR1, ARB2A, LPCAT1, FYN, SRGN, CD109, NT5E, HNRNPC, PIM1, RPS15A, COL27A1, TMED8, WDR11, UBB, RMDN3, GADD45G, U2AF1, SNX5, SRSF7, TNF, ARIH2, LGALS1, ARHGEF3, VOPP1, GCHFR, APLP2, KLF16, DDI2, PABPC4, IL23R, STX2, CD3G, IRF2BPL, EPCAM, DOCK8, H2AZ1, PTPRC, AFF3, KLHL42, PSME4, DCAF7, LRP12, SLC1A5, CD83, SYAP1, ENO1, P2RY8, PDE7A, YME1L1, PSMA3, RPLP1, TNFSF12, KLRD1, RPLP2, PSMG1, MAP3K2, SON, CFAP298, SNAI1, PPP1CA, RPS26, UQCRB, RNF113A, KLHL23, RGCC, TRIM52, FUT8, CAMK2D, TOB2, TMSB4X, SLC25A28, RPS6KA3, S100A4, POLR1F, NEDD9, RSBN1, RPL21, PACSIN2, CCT6A, HMGB3, ANAPC11, PAG1, SLC35D1, MDH1, ZNF292, GTF2I, PCMT1, HNRNPA1, SIRT2, BAG6, GIT1, SH3BP1, FEM1C, LTC4S, ATP1B3, ADAM8, RNF2, SEC24A, AHNAK2, DAD1, SLFN13, REST, ERO1A, ANKRD28, TMSB10, FOXK2, CNBD2, MRPL50, PIM2, PPM1K, TAF7, GIMAP6, KDM1A, PRDM8, LUC7L3, SNTB2, RNF11, IGF2R, JTB, XCL2, SMCO4, DENND1C, SHMT2, VWA5A, NUDT16L1, THUMPD1, ACSL3, PRDM1, MTX1, TNFRSF1A, UBE2J1, JARID2, RNASET2, ERF, INPP1, BLVRB, SLC36A4, MYO1G, AP1M1, MYADM, PRR7, KLRC1, ARF5, B4GALT4, MAT2B, SFPQ, GZMK, ARL3, CD81, CBLB, TSEN34, GNG5, HECTD4, DNAJC19, TNFRSF25, TCF7, LRPAP1, NAGK, NR4A1, MIF, OTUD4, PITPNA, ERG28, PRKRA, CCR7, WDR18, LAP3, MYO1F, SGK1, CST7, FYB1, NOP10, CCL5, IL18RAP, NDUFA11, BICDL1, EMC4, OFD1, TRPS1, PDE3B, SAMD3, NTRK2, RASD1, TOGARAM2, HAUS3, LSR, TRAPPC2L, OSBPL5, IFITM1, TMIGD2, POLR3H, LAT2, DNAJB1, DNAAF2, TYW1B, PDIA6, GCSH, MFSD12, RPL34, RTF2, NICOL1, EPHB6, EI24, CNIH1, RTF1, CD82, ATP2B1, VAPA, ST7, CDKN1A, C22orf39, NCF1, ARHGEF11, GCNT1, MRPL12, DHX9, KPNA2, ANXA11, APMAP, HPS5, PXN, EPAS1, DRC9, PRXL2C, UBL5, TKT, RER1, IL17RB, NSUN6, IRAG2, ANXA13, BBLN, RBM25, GNG12, EIF3I, TTC14, INPP5D, AP1AR, GRAP2, OCIAD2, C1orf216, BRIX1, GBP3, TMBIM6, ZSCAN18, CEBPD, ADGRG1, HGSNAT, MRPS9, PLSCR1, CCL3, CD9, NAF1, DDX20, SERPINB13, GCDH, MT-ND3, KLF10, ERMP1, GPR35, ITGB7, NRIP1, YARS1, ZNF33A, ADCY3, PPP1R9A, RSRP1, FBXO10, NEK4, SSH2, POLB, HOPX, COQ10B, COPB1, PTS, HSPA14, EZR, ATP5MJ, SIPA1, WASF2, MT-CYB, MAIP1, EIF3M, GLRX3, SPRED2, AURKAIP1, OST4, BCL2L1, SURF6, LY6E, PSMA7, CD7, CENPN, BNIP3, PSMB6, PTMA, ITGAM, TOR1AIP2, DBF4, RFTN1, TAOK3, POLR2L, STK17B, DKC1, MAF1, CCDC88A, EFNB2, MT-ND6, SLC16A10, CRACR2A, TUBA4A, PPIL4, MBNL1, FDX1, GADD45GIP1, PSMD7, CHMP6, SCX, PRR5L, ARHGEF7, CLEC11A, TSC22D2, GPR18, KLHL5, TTPAL, ZNF830, HM13, ZC3H18, RTN3, RNF213, ATP5MC3, SMC5, ANXA2R, ANKRD37, GYG1, CNOT7, GFOD2, MAP1S, TIGIT, USP47, HNRNPUL1, MXRA7, AKNA, DPP4, YPEL5, BTF3, CPEB4, TOR1AIP1, RPL7, ENO2, PACS1, AAMP, ANKRD10, UQCR10, TAPBP, BOP1, GRPEL1, SEC24D, FEN1, MTHFS, OCIAD1, ELF1, MRPS12, PDCD1, CDC37, GALNT2, ADSS2, DESI1, CMSS1, HNRNPL, HSPE1, PANK2, PIK3R1, DENND5A, SPINK2, KLRF1, RPS15, CALM3, SNRPB, PPM1G, GPR183, TUBA1C, MTO1, MLC1, MED26, ANK3, SYPL1, MT-ND1, SSBP3, MTHFD2L, GFOD1, ITM2C, UPK1A, B3GNT7, COQ7, DKK3, RBM4B, HIC1, AHR, MORN2, NCK1, ACBD3, FXYD5, EPN1, ETV3, NACA2, SETX, ANXA4, SFT2D2, SOCS3, RXRA, GSPT1, ZFP36L2, ADAM19, TNFSF13B, SRRD, SNRPN, EIF2A, INPP4B, DIS3, PFKFB3, YWHAH, IL16, PGLS, LDHA, RPL22L1, PSTPIP2, MYH9, H3-3A, ULBP2, WDR43, RASA2, S1PR1, WIPI2, ADRB2, COPG1, TXNDC12, HLA-DPB1, ENSA, CENPC, PSMD14, KIAA0930, TOX, PIP5K1C, ITM2A, TRAPPC2B, TBCC, SNRPG, MRPL41, NEIL1, ATP1B1, UBE2J2, HAVCR2, TMEM181, PRKCB, CRELD2, ITGAX, RUFY3, TENT2, NVL, BAIAP3, STARD10, RAC1, CEP78, CCNDBP1, KMT5C, TRA2A, BHLHE40, AREG, BATF2, PNRC1, CD300A, IER3IP1, EPS15, ECHDC2, PHB1, ATP5F1C, BUD23, RGS21, GPAT3, ADAM10, HERPUD1, BTG2, PLEKHA5, GLIPR1, CCDC59, ZMAT2, ADARB1, TGFBR3, CHST2, UTRN, SNRPD3, ZBTB2, NARF, TUFT1, TRAF5, KANSL2, MAF, PPP1R11, ING2, TNS3, AURKA, FUNDC2, GFI1, SDCBP, N4BP1, CMC1, MAPK6, NR4A2, LAIR2, SUCLA2, BRD8, XRCC6, PBXIP1, SRSF6, NKRF, TRMT112, MID1IP1, RABGAP1L, HEXD, LIMK1, XIAP, LNPEP, CRY1, LRRC23, RIC8A, MAP2K2, ABLIM1, SLC25A33, COPE, TNFAIP3, NABP1, LMAN2, XYLT1, ZNRF1, IFT25, CAMK1D, CNIH4, RAB11FIP1, CDK7, RPS23, MKNK2, PRDX6, PA2G4, CX3CR1, RFK, VPS37A, IL1R1, EIF6, DST, ZNF143, ATRX, THEM4, FBXO33, ELP5, TXN, RBBP8, NOSIP, RILPL2, PSMA1, PDIA3, PCNA, GTF3C1, SYTL3, GPR171, ZNF844, PIP4K2A, SHKBP1, RASA3, CLK1, METRNL, TMEM245, BCL11B, SSU72, ROMO1, C19orf53, PLCXD2, EEPD1, GSN, GOLM1, HAPLN3, FAM76B, DUSP8, SLA2, HECTD1, FAM193A, RPA2, MRPS26, SMOX, ZNF106, MAP2K3, TMEM147, PPP6R2, TUBB4B, ARL8B, YWHAE, SRSF1, SYTL1, SOD1, MAZ, AMD1, ABTB2, ALDOC, MORC3, ELOVL5, SCYL1, HNRNPAB, RASL11A, CNIH2, TMCC3, BCL2L11, NLRC3, HMGCS1, PTPN12, SH2D1A, CCDC71, SCMH1, HNRNPR, COPS2, ARHGAP45, PDCD6, GATA3, GDE1, BAZ1A, HSPD1, POLE3, PDZD8, CLTB, SLC1A4, SLC39A7, NEK8, IDI1, LEPROTL1, NT5DC2, SASH3, PRDX1, KDELR1, INTS6L, ZC3H6, NAMPT, SUMO2, HMGB1, SKAP1, CLN5, TRAF3IP2, ATP1A1, PSMG4, NDUFAB1, SLC41A2, DYNLT2, DSE, MRTFA, GUK1, EIF1, MRPS34, DNAJC4, KLHDC4, TRIM22, ISCU, NXF1, KLRG1, FCGR3A, DYNLRB1, NUDC, PRSS23, NPTX2, NACA, NCS1, CCT7, FRG1, ATP5F1D, DYNLL1, RNASEK, TXNRD1, RRS1, PXDC1, DNM2, KLHL15, BRK1, NTN4, ACTN1, BPGM, ZNRD2, DCTN3, ADAMTS17, SUMO1, GMFG, HSPA4, OSBPL8, JOSD1, RAB14, GATAD1, PPP2R2B, NUFIP1, FGFBP2, ANKRD36C, MAGED2, MPV17L, IFRD1, EXOC5, PSMB3, MAN1A1, DUSP6, SPAG4, STK40, BMI1, KRT18, TZMP1, ABT1, ZNF578, TOLLIP, CARD16, GOLIM4, NDUFB3, PRDX4, TUBA1B, ELAPOR1, MACROH2A1, UFM1, SOS2, DAZAP2, RNF139, TRPM7, NR3C1, JAK3, POLR1D, FLT3LG, BLK, TCIRG1, WEE1, JMY, DUSP2, AFF4, LTB, SOX13, FUCA2, JAZF1, UQCR11, PLGRKT, LYAR, SEM1, SMPD3, CCNL1, GNB5, GSTP1, ICOS, BTN3A3, DPEP2, RAB3GAP1, UBALD1, PIK3CG, TSPAN3, ZNF706, ACP5, SIK1, BET1L, CTSC, EMC6, ZFAND6, NFAT5, ABHD5, CSRNP1, GIMAP4, WDFY2, TPI1, TCP1, IL33R, PPP2R2A, TLK2, IRAK2, ADAP1, RETREG2, TOPORS, GHITM, TNFSF9, ARHGAP5, CDKN1B, PLRG1, SIDT1, IQSEC1, PTGER4, FCER1G, SAMM50, COTL1, ATXN7L3B, YIPF5, ATP5F1B, SDE2, PDE4D, SMIM7, NFATC1, ISCA1, SMNDC1, NOCT, MXD4, SLC9A1, WBP11, TSR1, UBASH3B, NEDD8, PTPN7, NSD3, DICER1, POLR1E, IPO5, GRK2, MYNN, CAT, ZNF331, CD3D, PRG3, CD96, RBM4, FKBP1A, CCSER2, EEIG2, HPGD, AGTRAP, VIM, LRBA, SLC35F2, FOS, SEC62, KPNA1, PCM1, UQCC2, NCBP3, ZC3H14, PRKD3, ENC1, MYBL1, NPEPPS, GALNT3, SDC4, EIF4A1, CNN3, ARID5A, DNAJC8, ELOB, CD69, IFNG, EPS8, MRPS18A, TERF1, KRT81, HLA-C, ERGIC1, ZFPM1, YTHDF2, PCF11, FLCN, FERMT2, EIF3B, MYOM2, REX1BD, FLI1, GNAI1, PAXX, IFT54, PTPRJ, TOR1A, PTBP2, MTRFR, SH3BGRL3, EIF4A3, NDUFV2, SRA1, LPIN2, COX6C, FOXN3, ACAP1, RPS19BP1, CYRIB, SH3GLB1, MAFG, CHKA, RIOK3, ACAT2, GNL2, ZNF121, MICU3, PDCD5, ARHGAP10, PSMD13, MAFF, DIPK2A, VDAC1, IFI16, TENT5A, RLF, TNRC6B, RNF181, GALNT10, XRCC5, SAT1, CNTRL, CMIP, USPL1, SPON2, PERP, SLC4A10, THRA, CPNE7, COPS9, ARL11, NISCH, PGGHG, SLC25A32, RNF125, GLS, CAMK4, ZNF92, STX10, RAMAC, SPTBN1, WIPF2, RCBTB2, JAK1, CDK4, CA5B, ARL6IP1, ANXA6, CEP83, CALCOCO1, PAIP2, VCPKMT, ABL1, LAPTM4A, TGFBR2, FNBP1, RGS16, ITGA4, MRPL20, DNTTIP1, CDKN1C, VMA22, ERLEC1, TOX2, POU3F1, FXYD7, CFDP1, NDUFA6, DDX3Y, SRRM1, TSR2, GNAL, GSTM2, DOCK2, FTL, ZNF385A, SLAMF1, TAP2, VPS37B, RANGAP1, AFF1, HOXA9, CD53, EREG, EDF1, ALKBH7, ANXA5, USP25, HLA-A, ZMIZ1, ACVR1B, HNRNPA2B1, APOBEC3C, NPIPB5, IL7R, GNB4, CEMIP2, CUL5, HIP1R, TMCO1, SLC3A2, MRPL47, DTHD1, IL6R, ASAP1, KMT5B, MED4, TMT1A, NR4A3, DSTN, UQCRQ, PPIB, SLC35A2, HLA-DRB5, TMEM220, TSPAN13, CCT3, LCOR, SRSF2, MEF2C, SPCS2, RRP1, B3GNT2, UTY, EPC1, ILF2, PRDX5, RHOB, ANKRD36, CCR6, IL2RB, EIF3G, TARS1, BCR, ANKRD44, CCL4L2, AGPAT4, DGKZ, IGFBP7, MRPS6, CD70, ARCN1, RGS18, HSPA1B, GORASP2, BRD2, HDLBP, CRIP2, SRP68, DNTTIP2, BATF, RLIG1, KHDC4, CAST, MTCH2, SNAPC2, FGFR1OP2, ASTE1, FUS, KRT86, IRGQ, PITPNC1, DENND11, TLK1, EIF4EBP1, ANXA7, CSF2, KDELR2, FRMD4B, OSTF1, BCL9L, HNRNPM, DIP2A, CDIPT, GTF3C4, PREB, AK6, DUSP11, RAB37, DHRS7, FURIN, GRAMD1B, ARAP1, STK24, SMAD3, GAR1, UBE2E3, ERN1, NEU1, KLF4, PAF1, PYHIN1, JMJD6, RRAD, HSPA1A, EIF5, TWF2, CHPT1, YPEL2, PSMD11, YTHDF3, PLEK, SNX10, RAMP1, CHCHD2, ASF1A, SARNP, SH3BP5, ATP2C1, PEX3, HSPA2, RPS29, LSM14A, NDUFA13, RBKS, HNRNPH1, BORCS5, RPL36AL, ZEB2, ARL1, DRAP1, IFNGR1, HINT1, PLAU, ATP6AP1, CFL1, ODF2L, GAB3, TECR, PPP2R5C, IRF2BP2, SLC43A2, ZNF571, GEMIN7, LAYN, TTC38, PPA1, COMMD7, NBPF9, TARDBP, TENT4B, RNF138, AGPAT5, ZNF821, RAB5A, TBL1X, POMC, FNIP1, TNFRSF18, NFATC3, IGF2BP2, BCLAF1, EMP3, FAM222A, RALGAPA1, AVPI1, PCGF5, PPP1R10, ZFP36, ARK2N, CD48, TLE3, TBCD, GCLC, HSP90B1, IER2, ZHX2, NAA35, TIMM50, VDAC2, TMEM41B, SPINT2, ARF1, N4BP3, N4BP2L1, ZNF395, TSPYL2, MT-CO1, AP1G1, CTSW, PDIA4, DDX5, CD8A, MSL1, P2RX4, CDC42, ALOX5AP, TSC22D3, NSD1, NDUFAF8, TMEM150A, LTA4H, HELB, SCARB2, F2R, SLC15A4, CTSH, P4HB, SRP14, RPS27, GTF3C6, AKR1C3, GIPR, PLXDC1, RAB3IP, POP4, OSER1, PCID2, PPDPF, TMEM126A, RASSF5, EPB41L2, NCOA7, SURF2, ADGRG3, ATP5PF, FAM50A, ZNF264, BMP2, NCK2, COA3, HLA-E, CCNG2, SSR4, ITGAE, PLP2, RPS24, SATB1, TLE1, NLRP1, MROH1, SELPLG, BIRC2, MRPS11, RETREG1, IFI44, ARHGDIB, IKZF5, CXCL8, TBC1D17, C1orf52, CBR1, SSBP2, CNPPD1, GPSM3, MRPS23, RGS1, NFKB2, RAPGEF2, SRSF11, MRPL35, TBX21, SIPA1L1, SSB, KRABD5, DDX39A, LDB2, FRY, PGK1, ZC3H13, MANF, MOAP1, MACC1, CMTM8, PPFIBP1, ETF1, RIPOR1, CCDC91, APP, RPS6, ECI2, PCNX4, TRIT1, TRAT1, FTH1, NUP153, ZBP1, GLTP, ARID4A, SPRY2, ARPC3, DNAJB4, SELENOS, GSAP, CCNT2, CYGB, MCF2L2, ZFAND2A, MPZL2, IDH3B, PSMD3, SKP1, BEX3, ARL4A, HLA-DPA1, PSMD9, JAGN1, H1-2, RALGDS, NDUFB10, SQSTM1, HSP90AA1, ETS1, EPRS1, EIF3K, SLBP, ABCG1, HBP1, CKS2, GAS7, NF1, TMEM243, FEZ1, PLAC8, RFX2, EPB41, ARID1A, NBEAL2, CHST7, CTH, MPG, C4orf33, ZNF614, LRP1, ADAM17, CTSS, CAMK2N1, PTGDS, SYNJ2, UBE2S, ERP29, SCFD1, MIB1, ITK, SPAG9, H2AC6, ZNF136, MAP1LC3B, RTCB, STX5, KATNB1, POLR2I, SAMD9, NDUFS6, COMMD3, SELL, TANK, UBAC1, CYCS, XPOT, HLA-B, NOP56, DPM1, PIK3IP1, DAPP1, BID, CRIM1, PPP4R3A, BRMS1L, FMNL1, CITED2, CHMP4A, SLC45A4, RASSF1, NASP, MSMO1, CCSAP, ZNF580, UBASH3A, TMC8, PLEKHA1, SLC6A6, EIF2B1, YIPF3, CLIC3, RALB, COXFA4, DCTN4, PITHD1, NDUFS5, SPTAN1, IKZF3, TMEM39A, H2AX, ANKRD9, GOT1, SNF8, IQGAP1, MGST3, SPRTN, C10orf95, HLA-DRA, RTRAF, PTRH2, GNG4, EVI2B, DGLUCY, BIK, RIN1, HOXB2, ZNF184, SLC31A2, CDK17

Column: NIHMS1870503-supplement-2.xlsx-DEGs_cluster_Heinrich_et_al-gene
Caption: known gene signatures of specific populations (Figures 1C, 1D, and S1F; cluster annotation in **Table S1**)
Genes (228): CD160, CD6, IL2RA, THBS1, CD44, SLC25A37, DUSP2, FOSL1, IER3, ATF6B, PCNA, FTH1, ITGA4, BAX, BIN2, IL15RA, CTSD, CD9, TCF7, TBX21, KLRB1, CTSW, KLRC3, ITGB2, CD69, TGFB1, KDELR1, CD38, IKZF1, CBLB, STAT4, STAT5A, LIPA, CXCR6, CCR4, RPN2, CST7, GZMK, IL32, ENTPD1, GZMB, LYN, MYO18A, ZBTB16, EOMES, LTB, RUNX3, FOSB, CD52, DUSP1, NCR3, CXCL3, TNFSF10, ICAM1, ADGRG3, JUN, DUSP4, NCAM1, CD3D, ARL4C, IL18R1, RIPOR2, GIMAP5, KLRG1, GAPDH, QPCT, CD63, ITGAE, TRAT1, CD2, RORC, NAMPT, IL2RB, TMEM97, MCM4, LGALS3, CCR6, NKG7, CCL5, TSPAN32, RGS1, IL13, CD37, LEF1, VPS28, CD244, LAP3, TOP2A, PASK, ICOS, PTGDR2, CXCL2, JUNB, IFITM2, TNF, CCL4, MMP9, CD300A, DOCK8, UBE2C, IL12RB2, CCR7, CXCR4, KIR2DL1, KIT, BCL2A1, FCER1G, PIK3AP1, CXCR3, TGFBI, BACH2, FYB1, CCND2, IL23R, LY86, PDIA6, B3GAT1, HMMR, XBP1, TNFSF13B, KLRF1, CXCR5, FOXP1, TNFRSF4, CX3CR1, FASLG, PDIA4, DPP4, GZMA, BTG1, IFITM3, VNN2, IL18RAP, CXCL8, PSEN1, LAIR2, PRF1, MKI67, PIK3IP1, LAT, MCM2, FAS, CCL3, APOBEC3G, TNFSF14, KLRK1, STAT3, FYN, CD7, LAT2, LCK, CD72, ZNF683, KLRD1, MYC, IKZF2, SELL, ADA, CCR5, CNOT2, GAB2, FCGR3A, ITGAM, BIRC3, CD48, ZAP70, S100A10, IL33R, LGALS1, TNFRSF25, VEGFA, AURKB, CD33, CD274, CD27, LTA, ITGAX, SELPLG, IL4R, IRF4, CD3E, SNCA, CD74, PCLAF, CD247, KLRC4, CHI3L2, IRF8, BCL2, PTTG2, TNFSF8, LIF, LGALS9, TRIB2, ANXA5, GNAI2, CSF2, STAT6, YBX3, EGR1, LAMP1, CXCL16, IL18, IFNGR1, GNLY, RORA, HAVCR2, GIMAP2, EGR3, IL7R, NT5E, CCL20, VSIR, PRDM1, IGBP1, TXK, GZMH, STAT1, CXCR2, IL12RB1, FOXO1, BCL6, CD8A, KLRC1, PTPRC, CASP5, IFNG, TYMS

Column: NIHMS1870503-supplement-2.xlsx-DEGs_cell_type_Heinrich_et_al-Unnamed_0
Caption: known gene signatures of specific populations (Figures 1C, 1D, and S1F; cluster annotation in **Table S1**)
Genes (221): KLRB1, ZNF683, IFITM3, CXCR6, LTB, CD3E, CX3CR1, LCK, TNFRSF25, DOCK8, B3GAT1, CXCL8, CXCR5, KLRF1, MKI67, S100A10, LGALS12, IGBP1, GAB2, STAT4, APOBEC3G, CNOT2, TXK, CASP5, TNFSF13B, MYC, ITGAX, PCLAF, CD9, TGFBI, IL32, TOP2A, CCR7, CCL20, RUNX3, CD52, LEF1, DUSP4, CHI3L2, GNAI2, MCM4, KIR2DL1, IFITM2, GIMAP5, PIK3IP1, XBP1, IL7R, LGALS9, IL33R, PRF1, KLRG1, FCER1G, GZMB, BCL6, DUSP11, CD69, CXCL2, VSIR, CD244, LAP3, CD38, NKG7, QPCT, LIF, FOXO1, RGS13, BCL2, CCND2, TSPAN32, PDIA4, CXCR3, CD2, CXCR2, RGS12, JUNB, LTA, FYB1, DUSP22, GZMK, BCL2A1, TRIB2, GZMA, RGS1, PRDM11, IL18, CD37, STAT3, NCR3, CD160, SLC25A37, MYO18A, EGR3, HAVCR2, CD48, GNLY, PDIA6, CSF2, KLRC3, LYN, CLEC12A, YBX3, PCNA, CTSW, DPP4, ICOS, RORC, ZBTB16, IL23R, VEGFA, BTG1, IL4R, RGS11, LGALS3, VNN2, JUN, RORA, NAMPT, PIK3AP1, TNFRSF4, CD72, IL12RB2, CD63, TRAT1, MCM2, CCR4, CTSD, TMEM97, IL2RB, EGR1, KIT, CXCL16, RPN2, BIN2, CD74, CXCR4, CCL5, EOMES, CCR6, IL2RA, ITGAM, IL15RA, LAIR2, IFNGR1, STAT5A, DUSP21, PASK, TFRC, LAT2, ADGRG3, STAT6, CD6, CD7, SELL, FOSB, CCL3, CD3D, TCF7, TYMS, SELPLG, CD44, PTPRC, THBS1, PRDM1, CCL4, HMMR, CST7, IL13, UBE2C, KLRK1, AURKB, DUSP2, TNF, GIMAP2, FASLG, TBX21, FAS, PTGDR2, ADA, IL18RAP, KLRD1, LAT, CD8A, FCGR3A, DUSP1, TNFSF8, IL18R1, ICAM1, STAT1, ZAP70, CD300A, CCR5, LGALS1, IRF4, CD247, TNFSF14, ARL4C, RIPOR2, ENTPD1, IKZF2, IFNG, IRF8, FTH1, LAMP1, ATF6B, IKZF1, FYN, GZMH, BIRC3, VPS28, KDELR1, GAPDH, CBLB, PTTG2, ANXA5, ITGB2, TNFSF10, BAX, LIPA, DUSP12, ITGA4, ITGAE

Column: NIHMS1870503-supplement-2.xlsx-DEGs_cell_type_Heinrich_et_al-gene
Caption: known gene signatures of specific populations (Figures 1C, 1D, and S1F; cluster annotation in **Table S1**)
Genes (209): MYC, KDELR1, LAP3, GAB2, IGBP1, THBS1, TNFSF13B, CCL3, KLRK1, BIN2, CCR4, PCNA, EGR3, RORA, FCGR3A, ZAP70, LAMP1, CXCR2, STAT4, JUN, CD9, ITGB2, RUNX3, CD38, DUSP1, KIT, VSIR, CASP5, LAIR2, CXCR4, PIK3AP1, BTG1, MCM2, LIF, TRIB2, CCL4, TNFRSF25, IL18, MCM4, CXCL16, GZMA, IL13, TMEM97, TYMS, S100A10, GAPDH, LCK, NCR3, LGALS3, PDIA6, IRF4, ATF6B, PCLAF, IL33R, CD7, IFITM2, RPN2, AURKB, TNFSF8, ANXA5, CCR7, TNF, GIMAP5, NAMPT, IL15RA, TNFSF14, LTB, LEF1, IL12RB2, BIRC3, GNAI2, APOBEC3G, LGALS1, RGS1, IRF8, CXCL8, CCR6, PIK3IP1, BCL2A1, LAT2, PDIA4, CD8A, STAT1, FTH1, LIPA, LGALS9, CTSD, XBP1, IL18R1, CNOT2, KIR2DL1, ITGA4, FYB1, STAT5A, FCER1G, CX3CR1, CD37, EGR1, EOMES, CXCL2, CD3E, LTA, DUSP4, CSF2, CD244, CD63, CD74, CCL20, BCL2, CCND2, TRAT1, BCL6, KLRF1, CST7, VPS28, IFNG, CCR5, CD6, ENTPD1, SELL, DPP4, TXK, IL4R, TGFBI, PTTG2, HAVCR2, IKZF2, IL18RAP, IFITM3, DUSP2, GZMH, ICOS, QPCT, PTPRC, CD2, PRF1, CD3D, CD247, IL2RA, RORC, PASK, GZMK, IL7R, ITGAE, CCL5, IFNGR1, LAT, ADGRG3, FAS, SLC25A37, ADA, LYN, CTSW, IKZF1, IL2RB, CD52, TNFSF10, B3GAT1, ZBTB16, MYO18A, KLRB1, CD48, ITGAX, FOSB, IL32, IL23R, ARL4C, CD300A, STAT6, KLRD1, BAX, ICAM1, GZMB, CD160, ITGAM, SELPLG, GNLY, STAT3, ZNF683, CHI3L2, DOCK8, CXCR6, FOXO1, VNN2, TSPAN32, FASLG, CD69, VEGFA, PRDM1, TCF7, UBE2C, TBX21, TOP2A, CBLB, CXCR5, FYN, JUNB, YBX3, CD44, HMMR, RIPOR2, PTGDR2, KLRC3, KLRG1, MKI67, TNFRSF4, NKG7, CXCR3, GIMAP2

Column: NIHMS1870503-supplement-2.xlsx-module_score_definition-ILC1_Cell_surface
Caption: known gene signatures of specific populations (Figures 1C, 1D, and S1F; cluster annotation in **Table S1**)
Genes (23): RALA, IL2RA, ANXA5, ITGB7, ANTXR2, IL7R, CCR7, PRNP, ANXA2, CD3E, ITGA1, SLAMF1, CXCR6, CD44, CXCR3, CD40LG, HCST, LGALS1, CD9, FURIN, CXCR4, ANXA1, LAYN

Column: NIHMS1870503-supplement-2.xlsx-CellPhone_pairs_batch_1-Ligand
Caption: known gene signatures of specific populations (Figures 1C, 1D, and S1F; cluster annotation in **Table S1**)
Genes (33): SPN, CD58, SELL, NECTIN3, IFNG, CCL4, CCL3L1, DLL1, APP, GDF11, COPA, CD48, TNFSF9, TIGIT, TNFSF10, HLA-E, TNF, TNFSF13B, IL15, TGFB1, IL18, FASLG, FAM3C, VEGFB, CCL4L2, BAG6, AREG, TNFSF14, JAG1, CD70, TNFSF12, TNFSF4, MIF

Column: NIHMS1870503-supplement-2.xlsx-CellPhone_pairs_batch_1-Receptor
Caption: known gene signatures of specific populations (Figures 1C, 1D, and S1F; cluster annotation in **Table S1**)
Genes (42): NECTIN1, VSIR, ADRB2, PDCD1, CD244, TFRC, DPP4, NECTIN2, ICAM1, CD27, TNFRSF10B, CD46, HLA-DPB1, TGFBR3, TNFRSF12A, NOTCH1, RIPK1, ICOS, FAS, CNR2, LAMP1, TNFRSF4, NCR3, F11R, PLAUR, HLA-DPA1, CD2, KIR2DL3, TNFRSF25, TNFRSF9, SLC7A1, KLRC2, CLEC2D, PGRMC2, TNFRSF1A, TNFRSF14, TNFRSF1B, NOTCH2, CD74, HLA-C, SELPLG, KLRC1

Column: NIHMS1870503-supplement-2.xlsx-CellPhone_pairs_batch_2-Ligand
Caption: known gene signatures of specific populations (Figures 1C, 1D, and S1F; cluster annotation in **Table S1**)
Genes (36): CD48, BAG6, TNF, CCL5, AREG, FASLG, TGFB1, TNFSF13B, DLL1, SELL, FAM3C, CCL4, SPN, IL18, TNFSF14, CCL4L2, TIGIT, HLA-F, TNFSF10, JAG1, CCL3, LTA, TNFSF12, TNFSF9, APP, CCL3L1, VEGFB, HLA-E, LGALS9, CCL20, CD58, MICB, MIF, COPA, CXCL2, GRN

Column: NIHMS1870503-supplement-2.xlsx-CellPhone_pairs_batch_2-Receptor
Caption: known gene signatures of specific populations (Figures 1C, 1D, and S1F; cluster annotation in **Table S1**)
Genes (50): CD74, ICOS, LAMP1, NOTCH1, ADGRG5, KIR3DL2, PLAUR, TNFRSF25, RIPK1, KLRK1, CD44, NOTCH2, CD2, F11R, CNR2, PGRMC2, KLRC2, CD46, HLA-DPB1, CCR4, CXCR2, TNFRSF1A, LILRB1, CD47, SLC1A5, KLRC1, ICAM1, SORL1, TGFBR3, CCR1, NECTIN2, TNFRSF9, NCR3, SELPLG, HLA-DPA1, CLEC2D, VSIR, CCR6, TNFRSF1B, ADRB2, HAVCR2, HLA-C, CXCR3, SEMA4C, DPP4, CD244, KIR3DL1, TNFRSF14, TFRC, KIR2DL3
